Gene lists read by software from the paper's tables and supplementary files (Rummagene). Names were converted to human gene symbols, whatever the organism studied; row order is not kept.

Genes (809): MRPL55, GOT1, CMSS1, HLA-DRA, HMGN3, NUSAP1, LBH, BTG3, FAM111B, CHEK1, CNP, TMEFF2, CCDC18, PLAUR, UCHL5, DDX39A, HSD17B11, PPM1G, NRP2, PHF19, POPDC3, LSM3, NOP58, NELFE, SYT11, TUBG1, MRPL18, RND2, CDC20, RRM2, MLLT11, EIF5B, RAD21, PRCP, TPST2, CHCHD2, GJA1, SCML1, CIRBP, UBA2, NUCB2, BAZ1B, ZWINT, HAUS8, SERPINE1, DESI2, GPM6B, DCTPP1, MANF, PCNA, PRDX6, CD74, LSM4, EGF, BUB1B, RFC2, PDHX, ANLN, PLAT, MVD, DIAPH3, HMGB1, S100A2, TMEM14B, CEP78, CCDC34, NOG, SMS, MAP3K7CL, REEP4, PAFAH1B3, SACK1D, SMC5, PDLIM1, KIF15, SNRPD3, COX5A, ZFAND6, MRPL15, DCBLD2, HES4, CDK2, MRPL39, CKLF, HNRNPR, CENPU, MIS18A, MAGOH, KIF5B, HP1BP3, HNRNPDL, CCND1, GGH, TTK, NUF2, ANP32B, UQCC2, TSC22D1, CNPY2, EXOSC8, KIF11, PIF1, RNF26, PHIP, ADRM1, DEPDC1, ENOPH1, RAB8A, YIPF3, ARID5B, RBBP7, CCNA1, COX8A, UBE2C, SKA3, HBEGF, LMNA, PDCD5, ANXA1, RBM17, BEX1, NEXN, COA1, MKI67, CCT4, RALY, SLTM, DHFR, CCT6A, ID3, PRC1, SHCBP1, FLG, FOXM1, AURKA, RBMX, RNASEH2B, GTSE1, TMEM138, NANS, CCNB2, CEBPZ, TMEM158, RAN, CCNF, FARSB, ARL5A, NEDD1, MOXD1, MYBL2, ZWILCH, LSM6, RMI2, TMEM178A, NDC80, CDK1, SRPX, DONSON, FANCI, HNRNPA1, NR2F1, TMEM70, SKP1, CEP15, CDK5RAP2, PSMB9, MSH2, DCXR, DKC1, HERPUD1, KPNA2, COMMD4, SRSF3, PSIP1, NSMCE4A, POLE3, PTPRZ1, IFI27L1, NASP, LMNB1, NUDT15, PARPBP, MYL9, CENPK, XPO1, ASPM, GSTO1, STK17A, POLD3, DHRS7, KPNB1, CTNNAL1, SNRPA1, HIRIP3, PITHD1, RNASEH2A, PSMG2, RRM1, DNMT1, TACC3, PPP1R35, MIS18BP1, SNRNP40, GJB2, CBX3, KIF14, ANAPC11, PA2G4, LYPLA1, GPSM2, COPRS, YEATS4, ASAH1, VDAC3, DTYMK, HSPE1, DEK, NAA38, OAZ1, NR3C1, STMN1, EIF1B, DCTN3, RHEB, RAD51AP1, RRP7A, PTGES3, CST3, CENPN, UBC, CCNI, UBE2S, UGCG, CDC42EP3, MCM4, FTH1, POLR2H, RUSC1, NUDT1, FABP7, UNG, RACGAP1, RFC3, ARL6IP1, MRPL52, VRK1, RFC1, TSPAN6, PSMC3, HAUS1, SPRY1, ARPC5L, C12orf75, WBP11, EEF1E1, TPRKB, GLRX5, MYH9, DCK, NT5E, NCAPD2, AKAP12, LIMD2, SGCB, HNRNPH3, POLR2E, KIFC1, CDK4, HMGXB4, MTHFD2, IL32, TUBB2B, RPA3, RPL22L1, ACYP1, CDT1, EVA1A, PBK, FBXO5, MAP2, EIF3E, MAD2L1, S100A16, PSAP, IRX3, FUS, CLSPN, HDGF, SYNE2, PPFIBP1, HOXB2, IGFBP5, ACTR3, DDAH1, TMEM107, AKIRIN2, MT2A, CKB, MYL12A, SCRG1, LRRN3, GMNN, DCP2, SNRPB, SNRPE, HNRNPUL1, CDCA2, CDCA7, SKA2, NEK2, CKAP2L, PFDN2, LAMP2, CDC45, CDCA8, CADM4, DDX46, TIPIN, SSNA1, HNRNPD, YWHAH, KIF20B, HAT1, STIP1, TPM1, RGCC, SOX9, BUB1, TMEM106C, ARF6, PRPSAP1, CGGBP1, DDX21, PPIF, SMC4, NOP56, ITM2B, PTS, PRDX1, ESCO2, PON2, SF3B2, RPS27L, IGFBP3, BNIP3L, GGCT, UPP1, BLOC1S1, HMG20B, OST4, SLC25A11, HNRNPAB, SEC62, RAB2A, ASF1B, IDH2, GINS2, HNRNPA2B1, POP7, MARCKSL1, NSL1, LSM5, CENPV, CKAP5, GCLM, CENPM, CKS1B, NICOL1, LIMS1, GADD45B, HSP90AB1, PTHLH, SCD5, PLIN3, ICMT, ECT2, SAE1, SNAP23, FEN1, USP1, NQO2, RAD1, BTG1, SIVA1, EIF2S1, RBP1, ATAD2, MRPL14, PARP1, CENPW, PDLIM7, CNN3, TOP2A, BRCA2, SMC1A, TPM3, TAGLN3, ACTL6A, CA2, POLR3K, APIP, UCHL3, RPAIN, BUB3, RFC4, RUVBL2, LUZP1, JUN, FGFBP3, CCDC167, CALM3, ATAD5, HOXB5, MSMO1, CALM2, GLRX3, LGALS1, ILF2, HNRNPM, HMGN2, TEX30, CLU, TTYH1, PCM1, BCL2L12, SPARC, SNRPG, IDI1, CDC27, EEF1A1, PLEKHJ1, KIF20A, CD320, TMEM98, TRA2B, KIF4A, PNN, ADA, CLDND1, MZT2A, MORF4L2, IER3, NUDT4, CDKN2C, CALD1, RFC5, NUCKS1, CDCA7L, IFRD2, PIN1, RAB13, KCNMA1, CCNE2, CDCA5, ACAT2, MZT1, MELK, NCAPG, VGLL4, NOVA1, TUBB6, TMX1, BAMBI, KNSTRN, DCAF7, KIF23, PAPSS1, SNRNP25, FN3KRP, SLBP, SRRM2, ANKRD1, RAD51, EMP2, CHRAC1, CKAP2, CDH2, IMPDH2, FTL, CDCA4, CYCS, SOX2, HNRNPC, SMC2, KIF18A, RPL39L, RANBP1, GTF3A, THOC3, TMCO1, IL11, SORBS2, CBX1, TRIM69, UBE2I, MAP4K4, GINM1, TOMM40, CENPA, BCHE, LBR, ARHGAP11A, TXNDC12, COPS3, HNRNPA3, USP48, CITED1, GAS2L3, SRSF7, MED21, ARL6IP6, AP2S1, SRP14, EIF4EBP1, HPCAL1, ARL6IP5, HMGN1, DNAJC9, PLP2, NXT1, TIPE1, IRS2, BID, TGIF1, RTKN2, KLF6, MEST, SPC25, RSF1, TMEM60, CARHSP1, ZYX, MRPL17, SAPCD2, RGS6, HMGB3, ACOT7, ISCA2, KIAA0586, SLITRK6, TFDP1, U2AF1, TIMP4, ODC1, ATP1B3, EEF1B2, DLG1, MPHOSPH9, HSP90AA1, AKR7A2, NUCLEOLIN, SMC3, PLOD2, IER2, MND1, CCT5, PRADC1, SH3BGRL, PSMG1, EIF4A2, DPM2, CHAF1A, METRN, MFGE8, MDK, HMMR, SAC3D1, KIF2C, NUDCD2, TK1, RSU1, CNIH4, TAGLN, MAGED2, TP53I13, PRKDC, LAYN, PLK1, LRR1, KIF22, RASD1, C1orf21, TNFRSF12A, CACYBP, BCAP29, PHPT1, DSN1, RNF13, OIP5, PSRC1, SFPQ, PLD3, RPA2, PRELID1, NDFIP1, EMC9, DLGAP5, TUBB, LIMA1, MCM6, HMGB2, DERA, RAD23A, PMAIP1, TMEM59, NUP35, BEX4, HAUS6, SOX4, PLK2, BANF1, LAMA4, COX17, PTN, NAP1L4, NUDT21, IFITM3, DEPDC1B, CMTM7, MCM7, SCLT1, PSMC3IP, NACA, CBX5, TYMS, SRP9, COL9A3, BRCA1, S100B, KHDRBS1, CEP55, BARD1, C6orf15, FANCL, PHLDA2, DSCC1, RRAS2, CSE1L, ANP32E, FADS1, SMCHD1, NIF3L1, CYB5A, ALG5, LYPD1, ITGB1BP1, SET, IGFBP7, HLA-A, PRKAG2, MCUR1, GCHFR, SLC20A1, TCP1, ATG3, SERPINE2, ITGB3BP, EZH2, ST13, NUP37, CCNB1, CITED2, NIPA2, CENPF, ORC6, NETO2, ZNF428, CENPE, EDN1, C21orf58, RPP30, GPN3, MAD2L2, PXMP2, RSRC1, PTGR1, CDC6, PLP1, PAICS, HMGCS1, TRIP13, BRIX1, MXD3, CDCA3, CD59, UBE2T, ATP6V0E1, CDKN1A, SVIP, SLC25A5, CCNA2, PRSS23, SPAG5, RBBP8, NTMT1, CLIC1, EXOSC3, PGP, CHCHD3, GPM6A, TM7SF2, CENPH, MYC, MCM5, SERBP1, TCF19, CISD2, TMPO, RHNO1, RANGAP1, PRR11, MRPS26, CMC2, TROAP, TMEM237, FBL, GLRX2, HOPX, PARP2, POLD2, PSPC1, TPX2, ISOC1, PTMA, CDKN2D, BRD8, LAPTM4A, EIF1AX, SDF2L1, EZR, NCAPH2, DBF4, TIMM21, GRPEL1, PPP2R5C, DUT, PHLDA1, TUBB4B, SPTBN1, MRPL51, MCM10, TMEM97, EIF5, G2E3, HNRNPF, RNPS1, MZT2B, PLAU, HELLS, HMGA2, ATP6V1G1, ARLN, MSH6, CDKN3, SPDL1, PHF5A, CCL2, HPRT1, MAGOHB, RIPPLY1, BIRC5, HJURP, PTTG1, CDC25B, SNRPD1, CCP110, CDC25C, TUBA1B, UBR7, CKS2, NPTX2, FHL2, FAM181B, HSPD1, MCM3, HSP90B1, RRS1, PFN2, TUBA1A, SUPT16H, LSM2, PSMA3, RAB9A, POC1A, EXOSC9, GPAA1, NCAPH, HMGA1, APOBEC3B, HSPA8, CEP70, UACA, AURKB, SRSF2, PSME2, UBALD2, SSRP1, MCMBP, CCNE1, FOSL1, XRCC5, LDHA, PCSK1N, AHNAK2, TIMM10, ZBTB38, RNF5, RGS20, SAT1
Column: media-2.xlsx-mgenes_per_cluster-Supplementary_Table_S1_Marker_genes_for_each_cell_cycle_state_for_U5-hNSCs; media-2.xlsx-mgenes_per_cluster-Unnamed_1

Paper: PMC11042294
